Paper: PMC3546995
Source: Rummagene, which extracts columns of genes from supplementary tables. Genes are given as human symbols even where the study used another organism, and not in the table's order.

Column: pone.0054524.s008.xls-AZA_vs_ESMP-Genes_overexpressed_in_hESC-MPs_compared_to_5-AZA_treated_hESC-MPs
Caption: differentiated cells (Figure S5B). A list of these differentially expressed genes is given in **table S2**  (XLS)  Click here for additional data file
Genes (1260): ST6GAL2 SOBP PIR L3HYPDH ZFP42 CCDC81 DACT1 SLC2A3 PADI2 LY96 ZFP36L2 SELENBP1 CCT5 PAQR3 LRIG1 BDKRB1 USP9Y TRPV2 NABP1 SYNJ2 TTLL7 SOS1 EFHD1 TRERF1 M6PR SHANK2 LIN7A ASCC3 RNF14 SESN2 SEL1L2 HYOU1 ZNF253 MAFG HAPLN1 LAMA4 SH3BGRL2 WWTR1 DKK1 TSLP KLF9 MDM4 PTPRR PLEKHH2 RPS4Y1 GOPC TMEM132D MIOS IGF1R MKX RPS27L ZNF667 NUPR1 PRPS1 PRKAB2 GALNT15 HOXA10 DNM3 CDKN2A MMP3 ENPP1 POLH CCDC148 ACP1 CBR1 S100A10 BIRC5 TMEM200C PROS1 NR2F2 LAMA5 TAF13 MARCKS TMEM50B MITF MGMT CPPED1 B3GNT2 CD99 COL3A1 LXN COXFA4L3 GPER1 CALB2 GPC6 DNER SMYD3 RGS20 DGKI MATN2 NLGN4Y BCL2L11 ATP6V1B2 ALAS1 ZXDA PPL PLS1 TNFRSF10D LRIG3 IER3 DHRS3 PTCH1 C14orf132 SAMD11 CARD6 TM7SF2 TMEM119 SLC30A8 MYO10 BST1 RAB12 SLC2A12 RARRES1 CHURC1 SQSTM1 PLEKHA2 HSPA5 C1QTNF3 SNCAIP ST3GAL6 PMAIP1 CFLAR HSF2BP CROT AFF4 GLIPR1 PSMB9 DNAJC6 TMX4 POLR3G GNA14 QPRT MGAM SLC31A2 AFF2 TNNT2 MAP1LC3A BNC1 P3H2 CRISPLD2 TMEM131L PDP1 LDB2 STARD4 SETBP1 RAP1GAP2 PDE4DIP PSIP1 GUCY1B1 DDX3Y CLGN CDA BMPR1B POLE4 MOXD1 CFH MGARP SYT13 MAGEL2 GALNT6 RELN HS6ST2 STMN2 CDKN2B MOCOS ZNF22 AHNAK FAS ZBTB38 DIPK1A ENTPD7 PPP2R2B TNFAIP3 PLTP PPP1R14A AGMAT CD274 NEFH SYT14 SOX11 CCDC85A ID2 EIF1AY CLDN1 BSG GPR155 HS3ST3B1 TACSTD2 CUL4A F2R SRPX2 MECOM MSI2 WSB1 EMP2 LTBP3 LAMA1 PSG1 FZD1 CD55 ELP5 ZNF248 L1CAM UTS2 LPAR1 RIOX2 TRPS1 SLC25A33 IFITM2 MTCL3 CAB39L DLC1 SLC7A2 TMBIM4 HERC5 SDC1 SYTL2 TAF1D MFAP3L LTBP1 NOG ARL4C BKGD SPINK6 GSTM1 LOXL1 TNS2 JAG1 DNAJA4 PRNP TRIB1 ABI3BP DDX60L ACTG2 MLKL RAPH1 CLEC3B HLA-F AP5Z1 FHOD3 ATP6V1C1 MYLIP SLC4A4 PPME1 C3orf52 SHISA2 NGF LPP DAPK1 ERBIN HMGB2 CPEB4 VCAN NID2 HGF SCUBE3 IL4R KCNMA1 CCDC80 CHMP4C UTY ZNF280D RAB29 PEX6 UCK2 DDX17 SERPINF1 CXCL12 PLPP2 EMILIN2 SNRPN KBTBD8 RTTN ZFY COL6A2 HNRNPD TLE4 SERPINI1 CFAP251 CNTN3 GCHFR FOXP1 AIG1 DUSP23 FKBP11 OXTR CRISPLD1 TMEM41B STX12 C9orf72 GPR68 NIBAN1 HOXA3 PRICKLE1 C1R TRAM2 IL1B ZNF93 GGCT SLC7A6 H2BC21 CLDN11 PRR16 SOCS5 C3orf70 SH3RF2 ASPM UST ACTC1 ATL1 ATP1B3 HCLS1 FGFR1OP2 UTP25 EPAS1 CCDC9B KCNE4 TNFRSF10B TAP1 PACC1 CCSER2 CLN8 IFIT1 GADD45A COX7A1 PSG4 IL7R CDKN1B PLCB4 SP140 SMURF1 NBN ST7L COX17 RGCC ACAN TMEM132A STX17 VPS13A CHRDL1 ARHGAP24 LHX9 C1QTNF2 TPK1 FNIP2 CDH6 CPT1C ITPR2 PCDH17 FAM241A NHSL1 CCND1 S100A4 GATA6 FOXP2 KLF6 NLGN4X DNAJB4 SUCLG2 F11R AHR NAP1L5 GRIA1 GCNT2 PARD6G TGFB1 CACNA2D3 OSBPL10 ETS1 GPR37 INSIG1 PLIN2 RRAS2 SIX1 RUNX1T1 SOAT1 TXNRD1 SEMA3B TMEM38B SCG2 COL1A2 HOXA5 UPP1 TRIM14 SMC3 PTGDS HOXB7 EPHX4 GAS1 KCTD4 HKDC1 ASPH SCD5 ADAMTS12 NETO1 ZNF91 WDR11 MCAM NRIP3 EBF3 CXCL3 BACE2 H1-2 BAG2 HHEX C1RL MGST1 CYP51A1 TNNT1 ARID5B KCTD12 DCAF6 EGF MXRA8 SEL1L3 HAS2 S100A3 AP3M2 POPDC3 PLAC8 IGFBP5 SAMD4A CAMK2N1 CYBA SPHK1 AGTPBP1 HSPH1 SPATA18 HAUS6 VAMP5 TMOD2 DCN ITGA6 C3 INTU CXCL1 TOB1 LIMS3 EPB41L3 CPEB1 MCTP1 ARRDC3 CKLF TMEM100 FNDC3B FUOM GPX7 MMUT OPTN FBLIM1 KCNH2 NEXN SLC47A1 HECW2 WDR72 GDF5 PEG10 ATP6V1H KIT GNA13 PSG3 NASP CTSF PTGR3 SP110 DCHS1 ZSWIM7 GLA ERO1B KLF5 SDF2L1 SF3B1 COA6 FRAS1 DYSF ADD3 NES GCA GULP1 GSTT1 CDH10 SOX6 ANKRD6 SDC4 EP300 TNFRSF21 IL27RA RRAD HEPH KCTD14 GSTM4 CSPG4 VPS37A HLA-B SLC3A2 XPNPEP3 PDE4B KPNA4 BEGAIN GK REC8 PCLO USP51 SLFN12 TBX15 CDKN2C SULF2 DUSP3 ISYNA1 TRIM16 RASIP1 CCDC50 SEL1L SAP30 PLXDC2 PRXL2A SYT11 OSBPL3 LARP1B BDKRB2 RAP1A DMD LAMP2 FHL1 STK38L MFAP5 SECTM1 TRMT61B FLRT2 S1PR3 DCBLD1 NECTIN3 RBPMS HACD1 HHAT MPC2 NAV3 STX3 PLEKHA4 PSG9 GCH1 LAMB3 CORO2A ITPR1 SNCA H2BC12 N4BP2L2 INHBA CCNE1 ZNF883 GPR27 SELENOI CDK6 KLHL5 PIEZO2 GABBR2 GABRB3 EPHA5 COL7A1 MEOX2 IMPA2 HIGD1A NEFL PCGF5 SETD9 FSTL3 SLC66A1 ARL17A TGFB2 COL21A1 TOX2 LYN NKX2-3 SHISAL1 SLC25A13 KCNK1 AKAP12 EDIL3 SLC16A4 ARHGAP28 PRKX CYB5R1 LMO7 QPCT EGFL7 COL6A1 DLX1 EFNA5 HOXA13 ASMTL CDK5R1 GDAP1 ELMOD2 VDR TMEM47 ATF3 GABRA5 ZNF529 MNS1 NEO1 CAVIN2 SLFN11 MAB21L2 EML1 GPNMB SSR3 SPX KYNU SPTLC3 CCDC169 PLXDC1 TBL1X MPZL1 THBS2 SERPINE1 ID4 INAVA PELI1 RAB33A SAT1 C5orf46 FOSB NCOA7 DORIP1 STC2 BAMBI PDCD1LG2 HSPB8 SIK1 EHD2 MTERF2 SPDL1 MEX3B HSPB7 ZNF395 F2RL1 SOD2 TFEC DUSP1 TRAF3 CXCL5 ADAM17 TMEM51 FOS MCOLN1 NEGR1 ASS1 SELENOK CDC42 MLLT11 ADGRL4 NLRP2 CIRBP HOPX ANK2 GPRASP1 HSPA1A SPECC1 CYB5A ZIC1 TSHZ1 LIPG FLT1 IL32 H2AJ TNC SRXN1 LDAF1 SLC39A8 CDO1 IL1R1 RP2 TRPC4 ABHD12 GSTA4 FAM50B ALX1 ECE2 CRACD COPG2 APBA1 ARMCX1 YPEL3 NRN1 AIFM2 IFI44L STMN3 OCIAD2 CASP4 NOP16 EREG HEY1 HOXC6 SHC4 DNAJB9 FBXL16 LY6K GSTT2 LRATD1 MSC NRROS CYBRD1 ZNF506 AP1AR HTATIP2 SPON2 GSTM2 SLC11A2 CPNE8 CD58 ATRNL1 SMURF2 PNPO COLEC12 CRIP1 DRC8 ITGBL1 MGP C11orf87 CDKL2 FMN1 PRKCE KRT8 MTHFD2L TAFA5 ANKRD1 G0S2 BAALC TGFBR1 GLRB DPYD TRIM58 SLC22A15 DCLK1 NRP1 SETDB2 TNFSF4 NKX3-1 ZMIZ1 BBOX1 UBASH3B ABL2 IFI35 MEX3C PRDM1 CDC14B TM6SF1 ITGA10 GPHN PRPF38B CSF2 PKNOX1 SLC30A1 ATP6V1A MFGE8 ASTE1 DCC INPP5F TFAP2A PLAU CPA3 SPATA13 TWIST1 MAP3K1 FAM162B STAC ZNF785 KALRN BCHE AFF3 TIAM2 CCND2 TXNIP SRGN SCRG1 HNMT BANK1 CCKAR TBX2 CSRP2 TOX SHROOM2 SC5D SEMA3C ZFHX4 PID1 EPB41L4B DAB2 SYTL1 YPEL5 CPED1 LACC1 ADORA2B SPP1 ATP6V0B APCDD1L LYPD6 OAZ3 DOCK9 GALNT3 PDE10A TCAIM ETNK1 PAPPA OXCT1 ATP6V1G2 PTGR1 RNF144B GPRC5A CXADR MASTL FOLR3 UBE2T PSD3 IRS1 MYO1D RRAGD SERPINB7 DTX4 TRIM37 PLPP4 PDE7B FIBIN ARMCX4 PRRX1 STON1 PTGER2 TMEM217 RTN4 ATP2B1 TIMP3 MRAP2 SORD CDC42SE2 C21orf91 TMEM187 SFMBT2 S100A6 DLX2 PNP LONP2 SLC5A3 ACKR3 HDAC9 ALDOC IGF2R CABYR MXD1 OLFML2A LOXL3 MYOZ2 FABP4 SORT1 CDK10 MCCC1 RGS14 B4GALNT1 IL11 RPS6 CEMIP PRKCA SLC7A11 ALPK3 GDPD1 TMEM144 SYTL5 NEDD4L YBEY OSTM1 FZD8 JMJD6 DSC3 HENMT1 SATB2 ADAMTS1 EFNB3 OSGIN2 TAF9B STOX2 WNT2B TSPAN12 DPYSL3 LAMP3 EPHB1 PRRT2 PAMR1 KCNJ8 LRP12 PDZRN3 PLA2G4C POPDC2 QNG1 CARHSP1 TRHDE ITGB1BP1 CXCL8 PHF11 CHCHD10 BHLHE41 FSTL1 FSTL5 MFSD1 FAM199X SLC33A1 CXCL2 CTSC LOC389831 EHHADH PSG7 CKB LRP8 B3GALNT1 MMP16 CTPS1 PSG5 NOX4 TEAD4 RASSF4 TNFAIP8 RGS5 IAH1 BEX1 WNT16 MRPL35 ANXA1 MAGEH1 SPNS1 STYK1 MMADHC SIX4 TPD52 RGMB WNT5A EMP1 CSDC2 GLI3 CXCL6 CDC25B GRIA3 PNMA8A MBNL1 MED18 TNS1 NCF2 SLC15A4 SYNE1 EML2 CPA4 LRRN4CL CCBE1 MAPK13 PCDHB14 YPEL2 NOTCH3 CENPV MINAR1 TIMP1 SLC6A6 MEGF6 CTSO DKK3 ABLIM3 DIRAS2 CCDC186 CEBPD CA12 SLC38A1 EPB41L4A TFPT SLITRK4 FOXG1 ARHGAP6 TNFRSF10A ABHD2 RIN2 DSG2 ZFAND2A PTGIS ERAP1 SLC35F5 PIK3CD MRPL43 FKBP7 AHRR PDLIM1 MAP2K6 RPA1 FRMD5 CRABP2 COLGALT2 CREG1 HLTF CRELD1 RBMS3 NTM PSG6 SNX9 DSC2 UGT8 ITGB3 ADSS1 SLC46A3 PLPP3 ADGRG1 SUGCT AFF1 MAP3K7CL CCDC126 HSPA6 RASGRP3 CAMK1D ANK3 POU2F2 CCDC8 ST6GAL1 CPE HINT3 IRAK2 GASK1B PLAAT3 TMEM106B LRP1B RPL27A SHISA3 ZNF468 LRRC4C APOE DUSP6 OLFML3 PTPRO HES4 PBX1 NTRK2 CAT RHOJ MYPN ETFA KIZ TP53INP2 ZEB2 GCNT1 LGALS8 SLITRK5 PCDH18 EFHC1 IGFBP6 EPHA7 ANO4 IFITM1 TK1 MTLN ABHD6 CA11 MYD88 IGFBP4 MANF CBX3 ISL1 IRAG1 CFAP58 LHX2 LGALS3 HMCN1 DNAJB1 SLC8A1 JPH2 BLVRA SLC19A2 TMT1A S100A2 GABRA4 NCKAP5 SPHKAP ARHGEF9 PAG1 SALL2 ANXA2R COL12A1 RIT1 IL6 GABRB1 RADX SLC6A15 HLA-C RIGI NRK TENT5A RPP25 MPP7 H4C8 TRIM13 MXRA5 PDZD2 PCDHB5 TNNC1 DNAJC3 TIGAR PLCE1 SYNE3 ENC1 RCAN2 MET LRRC15 SAV1 CCN5 KRT34 GRIK2 SAMD5 WWC1 PAK1 VEPH1 PENK ECHDC3 SNAI2 RRAGB ELOVL2 TNIK HTR2A YRDC ARHGDIB NFIX ACOT4 ZNF37A IER5L MPV17L2 MAFB SLC2A6 PTGS2 PAPSS2 POMP LCP1 VASN SH2D5 NAMPT CRIP2 AMIGO2 JAM2 PWWP3B PPM1K CTHRC1 ZNF804A SNX10 POPDC1 SCIN CD24 TCEA3 ATP6V0E1 CTNNAL1 B4GALT6 CTSS KLF4 SMAD9 POSTN CSRP1 CRYAB BMP4 NME5 FAM169A HBEGF MFAP4 NEK11 BEX5 GSAP ATP8A1 SCG5 BACH1 PTPN14 CHN1 UACA MX1 PGM2L1 ZC3HAV1L BNIP3L GPR87 CALHM5 LDLRAD4 APOLD1 CYP1B1 SUPV3L1 PPIF AFP KAT6B CSGALNACT1 LHFPL2 NFE2L3 SLC35D1 CERS6 IGDCC4 NDN TAOK1 CNN1 SLIT3 DHRS2 TOM1L1 DRAM1 PPP1R15A MRS2 ARHGEF28 ISLR BNC2 LYPD1 CYP2R1 CAVIN3 ZC3H12A ENPP4 GSTO2 EDN1 AFAP1L1 HSPB3 DOK5 IFT80 BOC SHC3 MMP1 SHROOM3 EDNRA EMILIN1 TMEM88 NFIB FAM107B PCOLCE ICAM1 PDE1C SLC35E3 POU3F2 SMCO3 H2AC6 RWDD2B DYNLT3 CHD7 GLT8D2 SLC16A14 GPR157 TRIM22 SLC36A1 DPP4 FST PDGFA HOXC4 HCFC1R1 SPAG1 ACTRT3 FBLN2 NT5E ZNF559 TFPI PLN CYS1 CTSZ EFEMP1 CARD10 NPR3 H2BC12L EPS8 GLIS2 KRT7 CLIC3 STEAP1 CLMP LARP4

Column: pone.0054524.s007.xlsx-ESMP_vs_BM-Genes_overexpressed_in_BM-MPs_compared_to_hESC-MPs
Caption: list of the most significantly differentially expressed genes (fold change >20) is given in **table S1**  (XLSX)  Click here for additional data file
Genes (70): ACTG2 COMT LY6K CYTL1 ANXA3 FBXO32 CBR1 MKX SERPINB7 TSPYL5 KRTAP1-3 MAB21L2 KCTD12 COX7A1 SRGN KRTAP1-1 HAS2 IAH1 AFF3 SLC14A1 ABCA8 DNER QPCT CHI3L1 KRT18 HOXD10 ADIRF VCAN ALDH1A3 AKR1C2 ITGBL1 KRTAP1-5 CD24 FGF7 DSG2 LHX9 PDGFRA CEMIP FNDC1 KCNK2 CTSC TMBIM4 DNAJC15 IRX3 GABRB1 CTHRC1 MXRA5 SCIN CYP1B1 XG SELENOP LGR5 EPDR1 AKR1C1 SCRG1 ENPP2 CAT TRIM4 CTSK ITGB8 MYOCD TUSC1 PKIB FOXQ1 FLG MEST TNFRSF11B CLDN11 NFASC AKR1C3
